Paper: PMC12340017
Source: Rummagene, which extracts columns of genes from supplementary tables. Genes are given as human symbols even where the study used another organism, and not in the table's order.

Column: 41598_2025_14122_MOESM3_ESM.xlsx-S1_-_Patient_information-Unnamed_1
Genes (33): SEC23B, SUFU, F11, PMS1, F10, POLE, BRCA2, F9, BLM, BRCA1, WRN, F12, SMARCA4, HOXB13, TERT, ATM, NF1, F2, TP53, SPINK1, KIF1B, RET, ERCC2, MET, RINT1, ATP5PF, F5, CHEK2, F7, SLX4, RBBP8, RAD51D, TSC2
